Paper: PMC4428760
Source: Rummagene, which extracts columns of genes from supplementary tables. Genes are given as human symbols even where the study used another organism, and not in the table's order.

Column: v1.xml-Table_1-Location
Genes (9): PER1, CRHR2, FKBP5, CRHBP, HSP90AA1, BDNF, TH, SGK1, CRHR1
